Paper: PMC8420025
Source: Rummagene, which extracts columns of genes from supplementary tables. Genes are given as human symbols even where the study used another organism, and not in the table's order.

Column: 12916_2021_2071_MOESM5_ESM.xlsx-LFQ_1234-T_Gene_names
Caption: [21]. The LFQ values of the dataset of proteins are summarized in additional file **5**  Additional file 5: Table S4. LFQ values of proteins and significant differential expressed proteins
Genes (1160): IARS1 PPP2CA EIF3F PSMC5 FLNB UGDH ACADSB DCN PSMA1 PDIA6 TPM4 LMNB2 EIF3L ALDH4A1 ABHD14B DCXR SCRN1 RNH1 CNDP2 ALDH9A1 SUMF2 SNRPF GPD1L PIGR ACOT2 EPHX2 ACAD8 DCTN2 SNX2 MYO1C RAB6A ACO1 GET3 PYGB MAOA ABHD11 HPRT1 ECI2 RRBP1 NHERF1 PBLD CAND1 IMPA2 PSMB10 CTSD ARPC2 ALDH8A1 LMAN2 TUBB8 DAB2 RAB7A NIPSNAP3A ACTR2 ANXA6 GPX3 ESYT1 ENDOD1 MCAM ACTR3 PKM HDHD3 MRPS30 PFN2 TXNDC17 CCT2 HNRNPH2 TMT1A GDI2 AGL AOC1 TGFBI GRHPR HACL2 ETFA HLA-B NID2 FSCN1 SCARB2 TPR PSMD1 CTSA COL6A2 GAPDH HNMT LYPLA1 KRT1 COX6B1 AKR7A3 TMOD3 DDAH2 GALK1 UBE2D3 TXNRD2 NAMPT LTF CCT6A NDUFA5 HSD17B8 ARCN1 SLC25A4 NUMA1 RBBP4 AK2 GLOD4 BBOX1 CAPRIN1 NDUFB9 ATIC ECHS1 GANAB H4C1 ACSL1 ANXA3 TLN1 ACADVL RPS3 MOGS ATP5MG PDCD6 APOE LUM DHRS1 TOLLIP DYNLL2 VIM PYGL ACOT9 CRYAB NSF COL14A1 GBP1 NPEPPS TUBB2B GAA EEF1D SRI FCSK SEPTIN7 COL1A2 RAB8A PPIF ANXA1 NFS1 HK1 HUWE1 ATP6V1G1 CPT2 TXNRD1 GPX1 TAGLN2 CAPN1 TNPO1 ADSL APOH ATP5F1D MECR VCAN COL12A1 HSPA9 F2 TGM2 PTGR2 AHSG SARDH CYB5R3 ACSS3 FN1 APEH CDC37 FGB PSMC4 SDHB DLST ALDH2 FLOT1 KPNB1 UGGT1 C8orf82 GUSB NDUFS3 UQCRQ NAPRT SFXN1 PAFAH1B1 YWHAE PRDX4 MACROD1 DMGDH CFL2 MMUT ACAD11 H1-4 EFEMP1 MPV17 TRIP6 CLU ACOT13 EIF6 HINT1 AP1G1 FARP1 TXNDC5 PA2G4 TTR ALDH1L1 ALDH16A1 IFI30 CYB5B KNG1 COASY GC BHMT RAB2A COL4A2 KCTD12 EHD4 LGALS3 TXNL1 ABCD3 NDUFV1 ME2 COX6A1 QPRT MGLL ATP5MF COXFA4 COX7A2 NDRG1 ATP2A2 GDI1 HSPB6 LACTB2 CD59 TUFM TOM1 NPM1 HAGH PHGDH ATP6V1C1 TMED10 GART LRBA RPL12 RPS15A TPI1 HNRNPC ACAA2 HIBCH CAPG INF2 PGAM1 EMILIN1 PKLR LAMB2 DPYSL2 OGDHL EIF3E SPTBN2 AP1M1 YWHAB ATP5F1B PMPCB GATM HNRNPA1 TMED4 GSN GNG12 DLAT ATP6V1B1 MIF MPST MAT2A STIP1 SERPINB9 IDH1 PRPS1 DDX3X MYH14 MATR3 KIF13B GNAI1 COL18A1 DECR1 GPNMB CYB5R1 GSTO1 RACK1 CORO1C RNPEP SEPTIN9 CFL1 PRDX6 NONO NAGK DIAPH1 PCK1 ISOC2 COX5A PHB1 CAPN2 VDAC3 SH3BGRL3 CCT4 ERLIN2 ASS1 HNRNPK DDC PPP2R2A RSU1 AARS1 ERO1A PTGR1 CTSC ATP6V0D2 KIF5B PDHB SPTBN1 SERPINH1 YWHAH MTPN KPNA4 DPP3 GGT5 GNAI2 HNRNPUL1 CA1 PPP1CA ACTN1 TYMP AKR1A1 C5 SFPQ MYO6 PRKCD SKIL PGM2 APOA1 LMNA FUBP1 AOC3 ACO2 TSFM FBLN5 FGG PMPCA GRB2 NID1 PHB2 MDH2 ACAD9 DSP HYOU1 CALD1 SOD2 LAMC1 JUP HMGB1 CAVIN1 RPN1 CYB5A CRK LTA4H HPX ARF1 ITGB1 IDH3G CBR4 ANXA7 GPD2 MAOB TUBB6 AKR1C3 SMS PSMB2 G6PD PPIB VPS26A GLUD1 ARL8A COMTD1 LMNB1 NQO2 NNT CLTC C4B CSRP2 CAPZB FLII ERP29 EZR CA12 RIDA BANF1 FAHD1 ENPEP PIPOX MCCC1 PRODH2 LAMA4 NAXE PECAM1 AGMAT IDH2 PDCD6IP SOD1 LAMP1 TKT TNXB HNRNPU ANPEP TUBA4A AIMP2 PEA15 NIT2 ATP5PB TLN2 COPA RAB11B PRELP COMT EIF3A YWHAQ ASAH1 SEPTIN8 AMT EML2 PLG ATP5F1C PNP SLC27A2 ATP6V1E1 CARS2 ATP5PD ENO2 TINAG FABP3 ARHGDIB PSMA2 CAPZA2 PCYOX1 PRCP HRG ASL ITIH1 HNRNPR AP2B1 XPNPEP1 PRPS2 ACAA1 ANXA4 HBD RAB14 UQCRB CRAT COL6A1 TMEM43 SELENBP1 MTARC2 DPP7 HSPG2 SPTB PRDX3 HSP90AB1 PSMB1 DHRS7 NANS DYNC1I2 ALDOC COPS4 PPL ARL6IP5 F9 HSPD1 RPLP1 BSG USO1 PLS1 KRT18 SLC25A24 GPD1 NDRG2 HEBP1 PCBP1 LCP1 EPHX1 EMD TF HP REXO2 UGT2B7 ACSM2B RPS3A MT-CO1 ARF5 ALDOA GSTA1 SYNCRIP DDX17 MRPL1 NDUFA12 HSPB1 DGLUCY VDAC1 MYLK LAMB1 GNB2 CAP1 MICOS13 PFKM ENO1 GCDH SLC25A12 APOD OXCT1 CD14 KRT7 HNRNPD MPC2 RHOA PDHX CP PSMA7 GLRX TRIM28 ATP5PO RPL30 ESD ILF2 UBA1 C9 GSTT1 CDH13 PARK7 RUVBL2 UMOD ECHDC2 BCKDHA SAMM50 APMAP GLB1 PTER HNRNPL FTCD POSTN RPS17 CSRP1 AMACR LIMS1 RAB10 A1BG WARS1 SF3B3 PCBP2 LDHA XPO1 CLYBL LRP2 SUCLA2 APRT HNRNPA3 GPX4 SUCLG1 AK3 AGRN IVD LASP1 COL1A1 ITGA6 ELAVL1 HNRNPDL DDX1 BCKDHB KTN1 GSTM3 DNM2 CYCS CTSH ATP5MK LMAN1 ARHGAP1 MGAM BGN PRPF8 FHL1 HSDL2 CALB1 HLA-A SERPINC1 SDHA EFTUD2 GOT2 BCAT2 CMAS AMBP LLGL2 IBA57 SLC25A11 DNAJA3 PSMD5 ERH PPIA AP1B1 SHMT1 GALM SEC24C FLOT2 RCC1 RTN4 DARS1 ACTR1B PPT1 EPS8L2 TTLL12 LDHB LDHD SSBP1 PRDX5 HNRNPAB PLIN2 HNRNPF ILK MYH11 LYZ VCP PDXK RPS23 ETFB AHNAK SLC3A2 ACTR1A SCIN CTNNA1 PFN1 ATP6V0C SLC4A1 AIFM1 CCAR2 PSMD14 AP2M1 PARVA SQOR HINT2 HSD17B4 MACROH2A1 APOOL AUH NDUFS1 PITRM1 DBNL UQCRC2 GFM1 VWA1 EHD1 COPB1 SF3B1 CYC1 RCN1 NDUFS7 C1QBP QDPR GBE1 SPTA1 BLVRB PGM1 SORD MME IMMT CPNE1 CA2 ALDH6A1 SCO1 TSPO CLIC1 EEF2 GSTP1 NACA CRYL1 TALDO1 RPN2 MAPK1 AKR1B1 CHCHD3 CS MPI CNN3 VWF H6PD ETHE1 LONP1 STOML2 COX5B ITGA3 EIF3B ECH1 ERP44 RPL18 KHK ANXA11 ATP6V1B2 SLC25A5 PGD CTNND1 ATP6V1A CORO1A AQP1 COPG1 CA9 PSME1 PABPC1 HOGA1 MYL9 SNRNP200 CUBN HSPA8 GCN1 COPZ1 PDIA3 PSMA4 ALDH1A1 U2AF2 RUVBL1 BKGD SERPINA1 EEF1G ACTG1 GLO1 MYH10 F13A1 ATP6V0A1 CD9 HSP90AA1 CRYZ PLS3 PRKCSH TES COPG2 ETFDH HBA1 RPL7 YWHAG PLCG2 PSMD2 CBR1 SERPINA3 FBLN1 ACADS PCBD1 SCP2 PSMD7 SACM1L LAMA5 EIF4A1 PEPD ARPC3 GNB1 B2M VPS35 ALDH1B1 SLC25A1 HADHA CCT3 RAB21 GATD3 COPB2 MYOF DNPEP RPS2 AHCYL1 MTHFD1 AKR7A2 DHX15 SHMT2 MAT2B EPB41L2 AGT HSPA4 CISD1 HSP90B1 DPP4 ARL8B SLC25A13 PSME2 SERPINB1 PACSIN2 SERPINF1 PAICS WDR1 ALB PSMA5 HIGD1A S100A10 C4BPA DLD APEX1 GOT1 PTBP1 RPL10A TPP1 GSTA2 LRP1 CAT NDUFS2 COTL1 DNAJA1 TUBA1C TUBB4B DPYSL3 CAPZA1 MLYCD ACSS1 DDB1 FTH1 MCCC2 ADSS1 AHCY AGXT2 TINAGL1 NDUFA9 GSS HNRNPM EPRS1 NIPSNAP2 FTL SYNE2 EHHADH TUBB3 NARS1 HLA-DRA SRSF7 ADH5 FH DHX9 ACSF3 TUBA1B FECH PCCA EPCAM CKB RPS7 RAB35 LARS2 DSTN OCIAD2 CAD TST CTNNB1 CTSB LRRK2 RAN ACTN4 CTTN DDOST TMED9 EIF2S1 TWF1 FBLN2 PSMB4 MYH9 KRT8 BPHL FGA A2M VDAC2 OLA1 PFKL AKAP12 RARS1 ARHGDIA MT-CO2 NIPSNAP1 LGALS1 TTC38 KRT9 VCL RO60 THBS1 RPL4 HNRNPH1 DNM1L NOP56 PFAS NAPA TRA2B SAMHD1 PSMA6 CFH RPSA SEC23A P4HB FBP1 CPNE3 IDH3B PRKDC PSMD13 PEBP1 GLS IQGAP1 ACADM XRCC6 ACLY SIRT5 CPT1A CDH16 DNPH1 BDH2 SUOX ARPC1B ACAT1 ENPP3 LPP GDA PSMB9 ECHDC3 HNRNPH3 RBP5 GSTK1 NAT8 ATP1A1 BCAP31 TNC ABAT TRIM25 MDH1 SEC13 PLEC CRYM TMEM33 SERPING1 DDAH1 TMEM126A RTCB SFXN3 RAB5C COL6A3 ABHD10 RECQL AMN VTN CORO1B CFB ASPN YWHAZ GNAI3 COPE LHPP PCK2 IGF2R GSR RDH11 ATP6V1H DPEP1 SRSF1 ATP6V0D1 NDUFB4 VWA8 TBC1D4 HSPA5 MGST3 PSMB6 S100A11 COX8A SPR PTGES3 ACSF2 USP14 ABCB1 CTSZ RAB1A MYL6 PRPF19 CKAP4 UGP2 SLC25A3 TPT1 SUCLG2 ATP5ME ARPC5 FMO1 TPD52L2 GLG1 XRCC5 PPA2 LAMP2 CCT5 APOO PSMC3 ALDH7A1 PGK1 RPL5 ITIH2 DYNLT1 ACSM2A CDC42 LGALS3BP ATP1B1 PTGES2 APOB PDIA4 HNRNPA2B1 CCT8 VAT1 FAH IDH3A TXN UQCRC1 SORL1 COQ9 ADD1 CUTA CMPK1 RBP4 BCAM RPS15 GAK AK4 NAP1L1 ATL3 ALDOB GALE COL15A1 PPP2R1A GMPR2 APCS RPS5 PRDX2 RPL11 ME3 TCP1 ALAD MTX2 OGN CKMT2 MTCH2 PML STAT1 ATP5F1A PRKAR1A PSMA3 KRT10 CCT7 NNMT ANXA5 CAPNS1 AFM SCCPDH SNTB1 ITIH4 BLVRA TOMM70 SDR39U1 CAMK2D SEPTIN11 PFKP STOM ACSS2 GLYAT SLC25A6 GGH HADH RALA PSAT1 GPI PLOD3 RPL15 FLNA GFPT1 LETM1 PRDX1 SRSF6 PSMB3 CES2 EHD2 CHDH MSN RHCG RHOT2 IARS2 EML4 VAPA TUBB SERPINB6 VIL1 NAP1L4 LAP3 SNRPD3 FIS1 VARS1 EIF3I DYSF LRPPRC STAT3 HPD HAO2 SND1 HEXB IPO5 PGLS TOR1AIP1 CMBL OGDH S100A6 OPA1 TFG COA3 RAB18 SIAE RPS12 CALR NUCLEOLIN ATP6V1F DPT HIBADH PPA1 AGPS RAP1B ALDH3A2 KIF21A PDHA1 AFG3L2 MCU ALDH5A1 TAGLN TNS1 PSAP CANX HADHB HMGCL EPPK1 USP5 DYNC1H1 PC MVP ATP6V0A4 TUBB4A FBN1 HLA-DRB1 CRIP2 TRAP1 HSD17B11 NCEH1 CLIC4 PCCB HGD NDUFA10 BDH1 HBB HSD17B10 FERMT2 ILF3 DDX39B MLEC COL4A1 SPTAN1 DBT AP2A2 NPEPL1 COX4I1 C3 RPL9 HSD11B2

Column: 12916_2021_2071_MOESM5_ESM.xlsx-ANOVA_850-T_Gene_names
Caption: [21]. The LFQ values of the dataset of proteins are summarized in additional file **5**  Additional file 5: Table S4. LFQ values of proteins and significant differential expressed proteins
Genes (810): MGAM SCO1 FTH1 ITGA3 TINAGL1 GBE1 TNS1 ATIC NAMPT ATP6V0D2 XRCC5 ATP1B1 GGH AK4 ACOT2 COL4A2 ACAD9 LCP1 LRPPRC PMPCA SLC25A4 ACSM2B MYH9 ACSS3 GCDH SDHA VWF RAB11B PPP2R2A CTSH NDUFA10 TSFM LARS2 EPCAM OGN PSMB3 RRBP1 ARF1 KRT18 PRKDC C8orf82 DNM1L SLC25A13 ALDOB SUCLG1 CKAP4 FIS1 RAB1A CAPZA1 DGLUCY VCAN SDHB HSD17B10 AHCY ABHD14B KIF21A MYL9 ARPC2 NAGK LAMB2 STAT1 GOT2 PFKL FSCN1 NPM1 IARS2 COX6B1 CKB DCXR AGMAT CYC1 LUM DYNLT1 RPSA ATP5MG CARS2 KIF13B APEH HSPD1 NDUFA9 HLA-DRA UMOD RAN PGK1 VCL PSMA4 IVD HNRNPH3 FBP1 ACSL1 EIF3F VAT1 ACTN1 KPNB1 EHD1 COX4I1 ATP5PB ARHGAP1 VARS1 ANXA7 BHMT GFPT1 HSDL2 GCN1 SRSF7 ARL8B COL6A3 ATP5PO PPP2R1A PIGR HNRNPU GFM1 NID2 CKMT2 PDHX MTARC2 TRA2B NIPSNAP3A RPN1 ATP5F1B SUMF2 SEPTIN7 PLIN2 RARS1 CNDP2 LAMA4 SERPING1 DDAH1 C1QBP EML4 HNRNPA3 U2AF2 EIF4A1 PPIF RTN4 GPNMB VIM BCKDHB HIBADH ACTG1 PDHB CLIC1 HGD FBLN1 PSMA5 TOM1 HIBCH PARVA PCCA PTBP1 TUFM PPP2CA MAPK1 IQGAP1 PHB1 ECHDC3 PSMA3 LRBA CDH13 DCTN2 NAP1L1 MAOA COL1A1 AMACR SERPINB1 CA2 VPS26A ADH5 PRKCSH HNRNPL GPI PSME2 NDRG2 AKAP12 PFKP CYB5R3 DHX9 CRYL1 ESD RIDA TAGLN ABCB1 NAT8 LASP1 UBA1 OPA1 FCSK ECHDC2 ACO2 S100A6 PRDX4 ARHGDIB COX5A CANX CALD1 PRDX3 CLTC ACLY GLS ITIH1 LMNB1 HINT2 SNRNP200 MPST ACTR3 LRP2 KRT10 TRIM28 HNRNPC GUSB COL4A1 GPD2 AOC1 AP2B1 MDH2 COPG1 FLOT2 SLC27A2 TINAG VWA8 LDHB PGM2 HNRNPM ENO2 PRDX1 GPD1 ACSF2 TAGLN2 NSF DPYSL2 KRT8 NIT2 PDIA4 VWA1 HNRNPAB TPI1 CLYBL GBP1 AGXT2 TUBB2B RPN2 BDH1 HSP90AB1 CYCS SKIL DYNC1H1 HLA-DRB1 PLEC GSN CDH16 AKR1C3 CPT1A MYH11 MT-CO1 ESYT1 FTCD MTPN SLC25A1 MTCH2 TUBB6 FBLN2 LMNB2 CRYM ABAT ATP6V1F ACTN4 OXCT1 MYO1C DLD ITIH4 EPRS1 ACTR2 PHB2 COX6A1 PSME1 CRYZ ATP2A2 CALB1 BGN IMPA2 TUBA1B DDX17 HNRNPA2B1 NDUFV1 RAB18 YWHAB GANAB G6PD COL6A2 BSG ECI2 DMGDH ATP6V1H RPL18 SFXN1 SCARB2 TPM4 AGL TNC TST PSMC3 DDC RHOT2 TUBB3 QPRT ANXA5 HNMT BCKDHA ARL6IP5 PCYOX1 COL14A1 CAND1 FECH MMUT EIF6 GSS PSMB10 PSAP SQOR MCU ABHD11 RECQL ATP6V0C ARF5 LAMP2 NNMT PITRM1 PTGES2 HSPB1 PFKM ALDH1A1 LONP1 ALDH3A2 ATP1A1 ALDH9A1 NFS1 PSMB9 ATP6V1B2 GDI2 QDPR UGP2 CORO1C GPX4 DHX15 AKR7A3 JUP AHCYL1 PC ALDH7A1 GSTP1 CCT2 VTN CAPN1 CRYAB BBOX1 AKR1A1 FLNA CS NDUFS7 RDH11 MYOF SUOX ALDH1B1 YWHAZ LACTB2 PRPS2 PDXK STOML2 ME3 KPNA4 PLS1 MLYCD ATP5F1A NID1 COPG2 IDH3G ASS1 ECHS1 SOD1 GDI1 NCEH1 RPLP1 F13A1 SERPINF1 PSAT1 COL1A2 GPD1L CMPK1 GRHPR MATR3 ITGB1 PSMD13 MCCC1 LYZ MYO6 CAPN2 DCN CTSZ SH3BGRL3 PDIA6 DECR1 CTNND1 SNRPF CYB5R1 PKM TSPO GNAI2 GOT1 CCT3 KHK ENDOD1 CA12 SARDH ALDH6A1 PSMA2 IMMT SHMT2 ANXA11 GSTM3 SNX2 SSBP1 HK1 FH RPS23 ACAT1 HSPA5 GSTA1 ACSS1 CSRP1 ETFB CYB5A DLST TUBB4B DPP7 PTGES3 PIPOX SACM1L ATP5F1C RAB7A RPS7 CD9 MPI AMT WDR1 SYNE2 VIL1 EIF2S1 DLAT DPP4 NNT ERH DARS1 PGD COL18A1 CHDH FMO1 ABCD3 SERPINH1 LAMA5 CBR4 OGDHL MOGS BPHL MYH10 HNRNPA1 CAP1 AGRN GNAI1 GSTK1 CORO1A CAVIN1 HSD11B2 CMBL S100A11 BDH2 AGPS TNPO1 MDH1 HLA-B LDHD USP5 ATP5F1D TWF1 UQCRQ PDCD6IP CCT7 GLYAT CLIC4 SLC25A11 HSP90B1 TOLLIP MAT2A EIF3L RAB2A SPTBN1 SAMHD1 CISD1 SAMM50 COL6A1 BCAT2 PPA2 COA3 UQCRC1 GPX1 OLA1 ARPC1B TLN1 GGT5 FARP1 SLC25A12 ASL HOGA1 PYGL VDAC1 EIF3E SCIN TGFBI DSP VCP COMTD1 IBA57 GATD3 BLVRA TGM2 SUCLG2 STAT3 DDB1 ACAA1 GSTA2 DAB2 COX7A2 NDUFS2 UGDH CNN3 POSTN PYGB SEPTIN11 OGDH CHCHD3 IDH3B XPO1 HPD DPEP1 ATP6V1C1 ALDH4A1 HNRNPK GAA ATP6V1A CAPNS1 HPRT1 ACADSB RCC1 PRPF8 HPX TBC1D4 LAMP1 NOP56 AK2 GLUD1 ACAA2 CTSA VDAC3 YWHAG APOO PRODH2 SORD ENO1 APRT PCK2 APOOL EEF2 ENPP3 BKGD MACROD1 SLC3A2 IDH3A UGT2B7 RAB21 LAMB1 PSMD1 ILK RALA GATM HSD17B4 CCT4 CTNNA1 SLC25A3 AFG3L2 NPEPPS WARS1 LYPLA1 EPHX2 MGST3 ANXA1 MECR APOA1 SLC25A24 PAICS ACAD11 ACADVL CTSD RACK1 NDUFS1 LAMC1 DNPEP TUBA1C RSU1 DBT ILF3 AOC3 SLC25A5 EIF3I ASPN AQP1 ATP5MF CTSC ATP6V1B1 ATP6V1G1 CAT NDUFS3 MTX2 TFG PCCB PRDX2 PSMB2 GALK1 SEC23A ACADM YWHAH ATP5PD GLG1 PFN1 ACAD8 COX5B ACOT9 SIRT5 HADHB PBLD CYB5B UGGT1 ACSM2A MSN PRDX5 VDAC2 RPL30 LAP3 ASAH1 TXNDC5 FN1 ANXA4 S100A10 AP1G1 ALDH5A1 MPC2 CES2 STIP1 MVP DHRS7 DNM2 FLOT1 FHL1 SCCPDH CFB EHHADH NIPSNAP2 TUBB4A CFH MRPL1 MME CAMK2D KRT7 FBLN5 FBN1 ATP5ME CCT8 TMEM126A APCS VAPA PCBP1 CDC37 PCK1 RPS3 MAOB RPL15 HDHD3 PFN2 ECH1 PDCD6 AHNAK GNB2 PACSIN2 RBP4 LETM1 SHMT1 PNP CALR ANPEP SUCLA2 ACOT13 RAB14 OCIAD2 IDH1 CAPG CAPZB HAO2 IDH2 GLO1 MCCC2 CTSB CUBN LGALS1 TUBA4A AUH UQCRB RHCG ARPC5 PEA15 PGM1 MRPS30 PLCG2 TMED9 SIAE PRKCD HSPA9 TXNRD2 HADH TUBB AIFM1 CRAT DDOST TPP1 KCTD12 TRAP1 YWHAE LIMS1 RUVBL1 HADHA HIGD1A NDRG1 RTCB TTC38 PDIA3 ETFDH PMPCB GLB1 PRPS1 PDHA1 SDR39U1 SND1 ATP6V1E1 LDHA HINT1 DDX39B LGALS3 EFTUD2 NAXE TMED10 ALDOC ATP6V0A4 TF MTHFD1 LTA4H NHERF1 NDUFA5 ALDH2 NUMA1 NAPA SCRN1 ADSS1 MPV17 SLC25A6 TMEM43 EHD4 RNPEP DSTN NUCLEOLIN IARS1 COXFA4 UQCRC2 ALDH8A1 APEX1 CA9 AK3 ABHD10 PEPD ANXA6 COTL1 PA2G4 TKT PEBP1 TYMP PKLR ATP5MK PSMA1 MT-CO2 ACADS MIF COX8A FLNB MICOS13 TUBB8 ILF2 FAHD1 SF3B1 GPX3 ETFA ALB EHD2 HSD17B8 P4HB

Column: 12916_2021_2071_MOESM5_ESM.xlsx-ccRCC_81-gene_names; 12916_2021_2071_MOESM6_ESM.xlsx-ccRCC-Gene_names
Caption: [21]. The LFQ values of the dataset of proteins are summarized in additional file **5**  Additional file 5: Table S4. LFQ values of proteins and significant differential expressed proteins
Genes (80): NHERF1 CAVIN1 PDHA1 PCCA VWF ALDOC NID1 LASP1 TLN1 AGMAT TUFM NIPSNAP2 LAMA4 ARHGDIB TNS1 CCT2 IMMT AGRN ANXA5 OGDH DLD UQCRC1 COL6A3 FN1 DLST GOT2 CKB NDUFS3 HSPD1 IDH2 CMBL ABHD10 ACLY LGALS1 SAMHD1 LCP1 CAP1 CCT3 PCCB LUM SDHA SCCPDH PYGL ATP2A2 PSMB10 FBN1 IVD GSTA1 ADSS1 F13A1 TGM2 MPI NDUFA5 ATP5F1B LAMB2 SLC25A5 GSTK1 CA9 RPS3 LDHA NDUFS2 SLC25A3 BCKDHB LAMC1 PLIN2 CTSD PDHB NDRG1 ANXA4 NNT SLC25A13 TYMP CALD1 BHMT GBP1 OGDHL CORO1A ANXA6 PFKP EHD2

Column: 12916_2021_2071_MOESM5_ESM.xlsx-pRCC_60-gene_names
Caption: [21]. The LFQ values of the dataset of proteins are summarized in additional file **5**  Additional file 5: Table S4. LFQ values of proteins and significant differential expressed proteins
Genes (58): SYNE2 RPN1 VARS1 ACLY ATP2A2 SDHA EIF3L S100A6 TMEM43 MYO1C ILF2 COL6A3 RPSA ARF5 CLTC BLVRA KRT7 PLS1 TGM2 LAMB2 RPS3 PCCA PIGR VCAN BGN GLG1 AMACR COL6A2 TYMP KRT8 PFKP VWA1 ANXA4 CKB FARP1 PRDX5 DHX15 RPN2 ESYT1 SF3B1 TUBB3 COL6A1 MYOF GATD3 NPEPPS AK2 ANXA11 VAT1 AKR1A1 TUBA4A ACAA2 CTSC CAPN1 OGDH IDH2 JUP ITGA3 DLST

Column: 12916_2021_2071_MOESM5_ESM.xlsx-chRCC_25-gene_names
Caption: [21]. The LFQ values of the dataset of proteins are summarized in additional file **5**  Additional file 5: Table S4. LFQ values of proteins and significant differential expressed proteins
Genes (25): LAMP1 HSPA9 ACADSB TBC1D4 RAB7A ENO1 ATP6V0D2 MVP ARL8B LONP1 KRT8 HPRT1 ATP5F1A KRT7 PRKCD ATP6V0C ATP6V1A RHCG ATP1A1 ECHS1 SCARB2 GPNMB DHRS7 RAB11B LAMP2

Column: 12916_2021_2071_MOESM5_ESM.xlsx-RO_39-gene_names
Caption: [21]. The LFQ values of the dataset of proteins are summarized in additional file **5**  Additional file 5: Table S4. LFQ values of proteins and significant differential expressed proteins
Genes (39): NFS1 IARS2 HSPA9 ATP6V1A ATP5F1D LONP1 MTX2 HK1 GLUD1 MMUT PCK2 CNDP2 ENO1 APOO MDH2 ATP5ME CHCHD3 PHB1 ATP5F1A NIPSNAP3A MRPL1 RHCG PRDX3 ATP5PO HSPD1 CRYAB TRAP1 SLC25A12 ATP5F1C CARS2 ATP6V0D2 ATP6V1B2 TUFM ATP5F1B MT-CO1 HADHB BCAT2 RBP4 BCKDHB

Column: 12916_2021_Article_2071.nxml--Gene_name
Caption: in the current literature, and 46 of them were detected in our analysis (Table **1**)  Protein list of common deregulated proteins achieved in literature and our dataACAT1AKR1A1ALDH1A1ALDOAANPEPANXA4ANXA5AQP1CA9CALB1CAPGCFL1CORO1ADPEP1ENO1ENO2FABP7GSNGSTP1HSPB1LCP1LDHALGALS1MVPNME1NNMTPFN1PKMPLIN2PPIAPRDX4RAD23BRBBP7RCN1S100A10S100A11SERPING1SERPINH1SLC25A6TGM2TPI1TUBA1BTYMPVIMYWHAZ
Genes (45): CORO1A TPI1 S100A11 SLC25A6 RCN1 PPIA LCP1 LGALS1 PKM DPEP1 FABP7 TUBA1B CALB1 ANPEP VIM ANXA5 CAPG AQP1 SERPINH1 AKR1A1 ANXA4 NME1 YWHAZ ENO2 TGM2 RAD23B RBBP7 ENO1 HSPB1 PRDX4 PLIN2 NNMT MVP TYMP S100A10 GSN CFL1 LDHA PFN1 GSTP1 CA9 ALDH1A1 SERPING1 ALDOA ACAT1

Column: 12916_2021_2071_MOESM6_ESM.xlsx-Red_Dots-Gene_names
Caption: the literature as potential ccRCC markers (red dots, proteins are listed in additional file **6**)  Additional file 6: Table S5. TPA concentration values of significant differential expressed proteins
Genes (76): PPIA RBBP7 TPI1 IMMT GSTP1 ANXA4 ALDOA CORO1A HIGD1A NDRG1 HSPB1 ENO2 S100A11 PGK1 CFL1 BSG AKR1A1 C1QBP SCGN ALDH1A1 PRDX2 AIFM1 AMACR YWHAZ PRDX6 CA9 SERPINH1 VDAC1 CRYAB TGM2 MAPK1 ANPEP SERPING1 LDHA ENO1 FTL PHB1 APOA1 FABP3 NPM1 TUBA1B CD2AP LGALS1 VIM MVP TYMP SOD2 BKGD GSTA1 THY1 FLOT1 CA2 NNMT RCN1 CALB1 CAPG DPEP1 CAV1 AQP1 ACAT1 S100A10 PFN1 ANXA5 FABP7 PKM SLC25A6 LCP1 SOD1 NME1 RAD23B S100A9 GSN PRDX3 PRDX4 KRT7 PLIN2

Column: 12916_2021_2071_MOESM6_ESM.xlsx-pRCC-Gene_names
Genes (57): ITGA3 PCCA CTSC AKR1A1 JUP VAT1 ACAA2 RPS3 CKB SDHA GATD3 BLVRA VWA1 CLTC RPN2 ARF5 TUBB3 IDH2 TGM2 TYMP DLST PFKP VCAN ESYT1 ILF2 COL6A3 ANXA11 TUBA4A AK2 AMACR S100A6 LAMB2 GLG1 ACLY DHX15 MYO1C RPN1 TMEM43 COL6A1 SF3B1 FARP1 EIF3L PIGR OGDH KRT7 PRDX5 ANXA4 SYNE2 RPSA VARS1 PLS1 MYOF COL6A2 NPEPPS BGN CAPN1 ATP2A2

Column: 12916_2021_2071_MOESM6_ESM.xlsx-chRCC-Gene_names
Genes (24): ATP1A1 ATP5F1A ATP6V1A RHCG DHRS7 HSPA9 GPNMB TBC1D4 ATP6V0C PRKCD HPRT1 LAMP1 MVP RAB7A LAMP2 ATP6V0D2 RAB11B ARL8B SCARB2 ACADSB LONP1 KRT7 ECHS1 ENO1

Column: 12916_2021_2071_MOESM6_ESM.xlsx-RO-Gene_names
Genes (56): LONP1 ATP6V1A ATP5F1B ATP6V0C MRPL1 TRAP1 PRDX3 ATP1A1 SLC25A12 ATP6V1B2 PRKCD GPNMB ENO1 ATP6V0D2 ACADSB CHCHD3 ARL8B CRYAB MMUT MT-CO1 BCAT2 HSPD1 HADHB RAB7A RBP4 MVP NFS1 APOO TBC1D4 ATP5ME RHCG CNDP2 HSPA9 MDH2 ATP5F1C LAMP1 NIPSNAP3A ATP5F1A ATP5F1D MTX2 SCARB2 PHB1 GLUD1 CARS2 ECHS1 BCKDHB RAB11B PCK2 DHRS7 HK1 ATP5PO IARS2 HPRT1 TUFM KRT7 LAMP2
